Paper: PMC11970685
Gene lists read by software from the paper's tables and supplementary files (Rummagene). Names were converted to human gene symbols, whatever the organism studied; row order is not kept.

Column: pone.0318889.s001.xlsx-Blad1-Unnamed_14
Genes (26): ABTB3, ADCY2, ADH1B, AKR1C1, CACNA2D1, CCHCR1, CLPTM1L, CSGALNACT1, EPHA7, GALNT14, GRIN2A, HLA-DQA1, HLA-DQB1, KCNC4, KNG1, LAMC3, MUC21, OR52N2, PCP2, RORA, RTTN, SNX8, TBX5, TENM3, VCAN, WDFY3

Column: pone.0318889.s001.xlsx-Blad1-Unnamed_18
Genes (44): ABTB3, ADCY2, ADH1B, AKR1C1, ATP2A3, C5, CACNA2D1, CCDC192, CNTN4, CPS1, CSGALNACT1, DYSF, ESRRG, FAM227B, FMNL2, FTO, GPN1, IL1R1, KCNC4, LAMC3, LHPP, MCM3, MYO16, PAOX, RBFOX1, REEP1, RERGL, RGS7, RORA, RTTN, SLC7A7, SNAP29, SNX8, STAT3, STING1, TBC1D4, TENM3, TESC, THSD7B, TRIM5, UNC13C, VCAN, WDFY3, ZDHHC14
